Source: Rummagene, which extracts columns of genes from supplementary tables. Genes are given as human symbols even where the study used another organism, and not in the table's order.

Genes (8): CP, EGLN1, FTH1, FTL, IL10, SLC40A1, STEAP3, TBP
Column: main.nxml-Table_1-TARGET

Paper: PMC10900931
